Paper: PMC9986062
Source: Rummagene, which extracts columns of genes from supplementary tables. Genes are given as human symbols even where the study used another organism, and not in the table's order.

Column: CAS-114-764-s002.xlsx-Sheet1-Gene_Name
Caption: to identify the underlying binding partner. The results revealed 404 latent binding partners (Table **S2**)  Table S2  Click here for additional data file
Genes (302): A2M, AARS1, ABCE1, ACADM, ADAM9, AFG2A, AHSA1, AIFM1, AIMP1, AK2, AKR1B1, ALDH7A1, AMPD2, ANP32E, AP2A1, AP2B1, AP2M1, AP3M1, API5, ARF4, ARHGAP1, ARHGDIA, ARHGDIB, ARMCX3, ASPH, ATAD3A, ATXN2L, BCLAF1, BLVRB, BRIX1, BYSL, BZW1, C11orf98, C5, CACYBP, CADPS, CAMK2D, CAP1, CCT2, CDC37, CDKN2AIP, CHLSN, CIRBP, COPG1, COX5B, CPSF6, CSDE1, CTNND1, CUTA, CYB5B, CYRIB, DAP3, DCTN2, DDOST, DDX24, DDX46, DEGS1, DNM1L, DNMT1, DPM1, EBNA1BP2, ECPAS, EEF1D, EIF2AK2, EIF2B3, EIF2S1, EIF2S2, EIF3G, EIF3J, EIF4A2, EIF4G2, EIF4H, EIF5B, EPS15L1, ESYT1, ETFA, EXOSC6, EXOSC7, EZR, FAM111A, FAM120A, FBL, GALE, GARIN1A, GCN1, GLO1, GNB2, GNS, GOT2, GSTP1, GUF1, H1-0, H1-10, H2BC13, HADH, HADHA, HEBP1, HERC5, HINT1, HLA-A, HM13, HMGA2, HMGB3, HNRNPA2B1, HNRNPK, HNRNPM, HNRNPU, HNRNPUL2, HP1BP3, HSF2BP, IARS1, IARS2, IFI16, IGF2BP3, IKBIP, IMPA1, INF2, ISOC1, KCMF1, KIF2A, KRR1, KRT6B, KRT85, KTN1, LACTB, LAMP1, LAP3, LARP1, LARP4B, LARP7, LBR, LEKR1, LMAN1, LMNA, LMNB1, LONP1, LOXL2, LSM4, LUC7L, LYAR, MAP1LC3B, MAP2K3, MAP7D1, MCM5, MCM7, METAP2, MLEC, MPDU1, MRPS18B, MRPS23, MRPS27, MRTO4, MT-CO2, MTA2, MTHFD1L, MYBBP1A, MYLK, MYO1C, NARS1, NDUFS8, NNT, NONO, NOP2, NOP56, NUDC, OGFR, PABPN1, PAFAH1B1, PAICS, PARK7, PARP1, PAWR, PCNP, PDCD6, PDCD6IP, PEA15, PEBP1, PGAM5, PGM2, PHB2, PMPCA, PNPLA6, PODXL, PPP4R4, PRDX4, PRKAG1, PRKAR1A, PRKRA, PRMT5, PRPF19, PRPF8, PSMA1, PSMB3, PSMD1, PSMD13, PTCD3, PTK2, PURA, RAB14, RAB5A, RAC2, RALA, RANGAP1, RBBP4, RBMXL1, RCC2, RFC2, RFC4, RPL10, RPL21, RPL23, RPL28, RPL3, RPL34, RPL35A, RPL36, RPL8, RPL9, RPLP1, RPS13, RPS14, RPS15, RPS16, RPS2, RPS27A, RRP8, RSL1D1, S100A7, SART3, SBDS, SCFD1, SCRN1, SDHA, SEC22B, SEC24C, SEC61A1, SEPTIN9, SERPINB6, SERPINE1, SF1, SF3A1, SFN, SFPQ, SFSWAP, SFXN3, SH3GL1, SLC25A24, SLC25A5, SLIRP, SMAD3, SNRPA, SNRPD1, SOD1, SPTLC1, SRM, SRP14, SRP68, SRP72, SRPK1, SRSF3, SRSF5, SRSF9, SSB, SSR4, STAU1, STK10, STON2, STRAP, STT3B, SYNCRIP, TAF15, TBC1D8, TBCA, TBL2, TJP2, TMCO1, TMED9, TMEM33, TMOD3, TOP1, TP53, TPD52L2, TPR, TPT1, TRA2A, TRIM21, TRIM25, TRIM56, TRMT10C, TSLIG3B, TSR1, TUT7, UBE2NL, UCHL3, UGDH, UNC45A, UQCRC1, UROD, USP9X, XPO1, YLPM1, ZNF622

Column: CAS-114-764-s001.xlsx-Sheet1-Source_Gene
Caption: fold change greater than one, following BAIAP2L1 deletion in MDA‐MB‐231 cells (PRJNA880752, https://www.ncbi.nlm.nih.gov/bioproject/PRJNA880752/; Table **S1**)  Table S1  Click here for additional data file
Genes (216): ACADM, ACSL3, ACTG1, ALDOA, ANAPC11, ANKRD37, APOC1, ARFGAP2, ATP2B1, ATP6V1C1, AURKB, BAIAP2L1, BCAT2, BFSP1, BNIP3, BUD23, C19orf33, CALR, CALU, CANX, CAPZA2, CCDC167, CCL2, CCNG1, CCPG1, CD59, CDC20, CDCA8, CENPX, CHCHD5, CHID1, CINP, CKLF, CLINT1, CMC2, CMPK1, COPB1, COPS7A, CSAG1, CUTA, CYP1A1, DCAF7, DCPH1, DDB2, DDIT3, DDX17, DEF8, DEK, DMAC1, DNPH1, DTYMK, DUSP2, EIF3E, EIF4E2, EIF5, EIF6, ERI3, EXOSC5, FAM3C, FASTKD4, FBXO2, FGF1, FHL1, FOSL1, G0S2, GABARAP, GAGE12F, GAGE12G, GAPDH, GPI, GSTO1, GTF2I, H1-3, H1-4, H2AB3, H2AC13, H2BC9, H4C11, H4C3, H4C5, HDLBP, HERPUD1, HJURP, HLTF, HSP90B1, HSPA5, HSPA9, HYOU1, IARS1, IDH1, IFRD1, IGF2, IL20RB, IMP4, ISG15, JPT1, KIF5B, KLHL18, KPNA4, LAMB1, LARP6, LAS1L, LDLR, LETMD1, MAGED2, MANF, MPZL1, MRPL1, MRPL17, MTCH2, MTLN, MYL6, NAA38, NOP16, NR2C2AP, NTMT1, NUDT1, OGT, PCK2, PDCD2L, PDIA4, PGK1, PHB1, PKM, PLAUR, PLK1, PMEPA1, POLDIP3, POLR1H, PPP1R14A, PRNP, PSMB3, PTPN11, PTTG1, RAD50, RBL2, RBM42, RFC1, RHOC, RINT1, RNF13, RNF181, RNFT1, ROMO1, RPAIN, RPL10, RPL31, RPL36, RPL39L, RPS10, RPS18, RPS19, RPS21, RPS3, RPS7, RPSA, RRP7A, RUVBL2, RWDD1, S100A4, SAP30BP, SCD, SDHAF4, SEC23A, SEC62, SEL1L, SELENOW, SEPTIN2, SEPTIN7, SERINC1, SFPQ, SLC35A1, SNX6, SNX8, SPRYD3, SRPK2, SRSF10, SSR4, SUN1, SUV39H1, TAGLN2, TAX1BP1, TCEA1, THAP5, TIMM50, TIMM8A, TMEM187, TMEM265, TMEM69, TMX3, TNPO1, TOP1, TPI1, TRAM1, TRAPPC2L, TREX2, TRIP12, TRMT112, TROAP, TSEN15, TTC17, TTC33, TUBA1C, TUBB2A, TUBB4B, TWF1, UBB, UGGT1, UQCC5, USO1, WASL, WDR54, YIF1B, ZNF277, ZNF749, ZNRD2

Column: CAS-114-764-s001.xlsx-Sheet1-Gene_symbol
Genes (216): ACADM, ACSL3, ACTG1, ALDOA, ANAPC11, ANKRD37, APOC1, ARFGAP2, ATP2B1, ATP6V1C1, AURKB, BAIAP2L1, BCAT2, BFSP1, BNIP3, BUD23, C19orf33, CALR, CALU, CANX, CAPZA2, CCDC167, CCL2, CCNG1, CCPG1, CD59, CDC20, CDCA8, CENPX, CHCHD5, CHID1, CINP, CKLF, CLINT1, CMC2, CMPK1, COPB1, COPS7A, CSAG1, CUTA, CYP1A1, DCAF7, DCPH1, DDB2, DDIT3, DDX17, DEF8, DEK, DMAC1, DNPH1, DTYMK, DUSP2, EIF3E, EIF4E2, EIF5, EIF6, ERI3, EXOSC5, FAM3C, FASTKD4, FBXO2, FGF1, FHL1, FOSL1, G0S2, GABARAP, GAGE12F, GAGE12G, GAPDH, GPI, GSTO1, GTF2I, H1-3, H1-4, H2AB3, H2AC13, H2AC19, H2BC9, H4C11, H4C3, H4C5, HDLBP, HERPUD1, HJURP, HLTF, HSP90B1, HSPA5, HSPA9, HYOU1, IARS1, IDH1, IFRD1, IGF2, IL20RB, IMP4, ISG15, JPT1, KIF5B, KLHL18, KPNA4, LAMB1, LARP6, LAS1L, LDLR, LETMD1, MAGED2, MANF, MPZL1, MRPL1, MRPL17, MTCH2, MTLN, MYL6, NAA38, NOP16, NR2C2AP, NTMT1, NUDT1, OGT, PCK2, PDCD2L, PDIA4, PGK1, PHB1, PKM, PLAUR, PLK1, PMEPA1, POLDIP3, POLR1H, PPP1R14A, PRNP, PSMB3, PTPN11, PTTG1, RAD50, RBL2, RBM42, RFC1, RHOC, RINT1, RNF13, RNF181, RNFT1, ROMO1, RPAIN, RPL10, RPL31, RPL36, RPL39L, RPS10, RPS18, RPS19, RPS21, RPS3, RPS7, RPSA, RRP7A, RUVBL2, RWDD1, S100A4, SAP30BP, SCD, SDHAF4, SEC23A, SEC62, SEL1L, SELENOW, SEPTIN7, SERINC1, SFPQ, SLC35A1, SNX6, SNX8, SPRYD3, SRPK2, SRSF10, SSR4, SUN1, SUV39H1, TAGLN2, TAX1BP1, TCEA1, THAP5, TIMM50, TIMM8A, TMEM187, TMEM265, TMEM69, TMX3, TNPO1, TOP1, TPI1, TRAM1, TRAPPC2L, TREX2, TRIP12, TRMT112, TROAP, TSEN15, TTC17, TTC33, TUBA1C, TUBB2A, TUBB4B, TWF1, UBB, UGGT1, UQCC5, USO1, WASL, WDR54, YIF1B, ZNF277, ZNF749, ZNRD2
